Paper: PMC9842222
Gene lists read by software from the paper's tables and supplementary files (Rummagene). Names were converted to human gene symbols, whatever the organism studied; row order is not kept.

Column: 10495_2022_Article_1807.nxml--Target_of_action
Caption: macrophages, both of which are characterized depending on cytokine release patterns and metabolic signatures [**3**]  The regulation of pyroptosis on the macrophages in the process of bone lossNLRP3TLR4caspase-1NF-κBGSDMDAIM2
Genes (5): AIM2 CASP1 GSDMD NLRP3 TLR4
